Paper: PMC4725193
Gene lists read by software from the paper's tables and supplementary files (Rummagene). Names were converted to human gene symbols, whatever the organism studied; row order is not kept.

Column: v1.xml--Item
Genes (8): IL10 IL13 IL17A IL2 IL4 IL5 IL6 TNF
